Gene lists read by software from the paper's tables and supplementary files (Rummagene). Names were converted to human gene symbols, whatever the organism studied; row order is not kept.

Genes (175): A1BG, ACTA2, ACVRL1, ADM, ALCAM, AMBP, AMIGO2, ANGPTL4, ANGPTL7, APCS, APOA4, AREG, ASGR1, ATOX1, ATRN, BSG, C7, CCDC80, CCN1, CD302, CD4, CD80, CD99L2, CEACAM5, CES2, CFH, CFI, CHI3L1, CILP, CKAP4, CLEC14A, CLMP, COL18A1, CPM, CPQ, CREG1, CRIP2, CSF1, CTBS, CTHRC1, CTSD, CTSZ, CX3CL1, CXCL14, CXCL16, DDAH1, DLL1, DPP10, EDN1, EFNA1, EFNA4, ERBB2, F9, FABP1, FABP3, FABP4, FAM3C, FCGR2B, FCN1, FGF23, FGF3, FGFR4, FLRT2, FLT1, FLT3LG, FSTL1, FSTL3, GAS6, GDF15, GDNF, GFRA1, GGH, GIPC2, GM2A, GOLM2, GPR37, GUSB, HAVCR2, HEG1, HGF, HNMT, HSPB6, ICAM1, IDUA, IGF2R, IGFBP4, IGFBPL1, IL15, IL18R1, IL1R1, IL6, IL6ST, INHBB, ISM1, ITGA11, ITGA5, LAYN, LGALS1, LGALS4, LMNB2, LMOD1, LRRC25, LTBP2, MATN2, MERTK, MMP3, MMP9, MRC1, MZB1, NBL1, NCS1, NECTIN2, NPC2, NPDC1, NT5C1A, OCLN, OGN, OSCAR, OSMR, PALM2AKAP2, PCSK9, PIGR, PLA2G15, PLAUR, PLG, PRSS8, PRTG, PSAP, PTPRN2, PVR, RBFOX3, RBP2, RBP5, REG4, RNASE4, RNASE6, RSPO3, SEMA3F, SEPTIN8, SERPINA11, SERPIND1, SERPING1, SFRP1, SMPD1, SNCG, SPINK1, SPINK4, SPINT1, SPON1, STC1, SULT2A1, SUMF2, TAFA5, TF, TFF3, TFPI2, TGFA, THBS4, THY1, TIMP4, TNFRSF10A, TNFRSF10B, TNFRSF11A, TNFRSF11B, TNFRSF12A, TNFRSF1A, TNFSF11, TNFSF13, TNFSF13B, TPP1, ULBP2, VEGFA, VEGFD, VWA1, YAP1
Column: 41562_2024_2078_MOESM4_ESM.xlsx-Supplementary_Table_1-Supplementary_Table_1_Significant_results_of_proteome-wide_association_study_for_social_isolation_in_the_primary_model

Genes (26): A1BG, ADM, AMBP, ASGR1, CCL21, CHCHD10, CXADR, FABP1, FABP4, FGF23, FGFR4, FSTL3, GDF15, GFRA1, LGALS4, NCS1, NELL1, NPC2, OCLN, PCSK9, PRSS8, RNASE6, TNFRSF10A, TNFRSF10B, TNFRSF11A, TNFRSF12A
Column: 41562_2024_2078_MOESM4_ESM.xlsx-Supplementary_Table_2-Supplementary_Table_2_Significant_results_of_proteome-wide_association_study_for_loneliness_in_the_primary_model

Genes (523): ABCA2, ACTA2, ACTN2, ACVRL1, ADA2, ADAM12, ADAM22, ADAM23, ADAM8, ADAM9, ADAMTS15, ADAMTS16, ADAMTSL2, ADGRB3, ADGRE1, ADGRE2, ADGRE5, ADM, AGER, AGRN, AHNAK, AHNAK2, ALPP, AMBP, ANGPT2, ANGPTL2, ANGPTL3, ANGPTL4, ANGPTL7, ANXA10, APOA4, APOH, AREG, ART3, ASGR1, ASGR2, ATRAID, AXL, B2M, B3GNT7, B4GALT1, BAG3, BAMBI, BMPER, BSG, BTN2A1, C1QA, CA12, CA4, CALB1, CALCB, CBLIF, CCDC80, CCER2, CCL15, CCL25, CCN3, CCN5, CD14, CD160, CD163, CD177, CD200R1, CD207, CD22, CD27, CD276, CD28, CD300A, CD300C, CD300E, CD300LF, CD300LG, CD302, CD33, CD4, CD48, CD5, CD55, CD59, CD70, CD72, CD74, CD79B, CD80, CD83, CD86, CD8A, CD93, CDCP1, CDH1, CDH15, CDH2, CDH3, CDSN, CEACAM19, CEACAM21, CEACAM6, CFC1, CFD, CGREF1, CHCHD10, CHGA, CHGB, CHI3L1, CHIT1, CHRDL1, CHRDL2, CILP, CKAP4, CLEC10A, CLEC14A, CLEC1A, CLEC4C, CLEC4D, CLEC5A, CLEC6A, CLEC7A, CLMP, COL15A1, COL18A1, COL6A3, COL9A1, COLEC12, CPA4, CPVL, CPXM2, CR1, CR2, CRELD1, CRHBP, CRIM1, CRIP2, CRISP3, CRLF1, CRTAM, CSF1, CSF1R, CSF2RA, CSF3R, CSRP3, CST1, CST3, CST5, CTHRC1, CTSH, CTSL, CTSO, CTSS, CTSV, CTSZ, CX3CL1, CXCL10, CXCL14, CXCL16, CXCL17, CXCL9, CYTL1, DCBLD2, DDR1, DLK1, DLL1, DPT, DRAXIN, DSC2, DTX3, DUSP29, EDA2R, EDN1, EFCAB14, EFEMP1, EFNA1, EFNA4, EFNB2, ELN, EPHA1, EPHA2, EPHA4, EPHB4, EPHB6, EPO, EPS8L2, F3, FABP1, FABP2, FABP3, FABP4, FABP6, FAM3B, FAM3C, FAM3D, FAS, FBLN2, FCAMR, FCER2, FCGR2A, FCGR3B, FCRL1, FCRL2, FCRL3, FCRL6, FDX1, FGA, FGF3, FGF6, FGFR4, FLRT2, FLT1, FLT3LG, FOLR1, FOLR2, FOLR3, FSTL3, GALNT3, GAST, GDF15, GDNF, GFAP, GFRA1, GFRA2, GFRAL, GGT5, GIP, GIPC2, GM2A, GPC1, GPIHBP1, GPR15LG, GPR37, GRN, GUCA2A, HAVCR1, HAVCR2, HEPH, HLA-A, HLA-DRA, HLA-E, HMOX1, HNMT, HS6ST2, HSPB6, HSPG2, HYOU1, ICAM1, ICAM3, IDI2, IFI30, IFNG, IFNGR1, IFNL1, IFNLR1, IGFBP4, IGFBP6, IGFBP7, IGFBPL1, IGSF3, IL10, IL10RB, IL12B, IL12RB1, IL15, IL15RA, IL17C, IL17D, IL18BP, IL19, IL1R1, IL1RN, IL22, IL2RA, IL36G, IL3RA, IL4R, IL6, INHBB, ISM1, ITGA5, ITGB7, ITGBL1, JAM2, JUN, KAZALD1, KIR2DL2, KIR2DL3, KLK11, KLK15, KLK4, KLK8, KLRB1, KLRD1, KLRF1, KLRK1, KRT19, LAG3, LAIR1, LAIR2, LAMB1, LAMP3, LAYN, LCN15, LCN2, LECT2, LEP, LGALS4, LGALS9, LILRA2, LILRA3, LILRA6, LILRB1, LILRB2, LILRB4, LILRB5, LMNB2, LMOD1, LRFN2, LRIG3, LRP11, LRRC25, LTA, LTBR, LY6D, LY9, MAMDC2, MAN1A2, MANSC1, MANSC4, MARCO, MB, MCFD2, MEPE, MERTK, MIA, MILR1, MLN, MMP10, MMP12, MRC1, MSLN, MSMB, MSR1, MYBPC1, MYBPC2, MYL3, MYOM2, MYOM3, NBL1, NCR1, NCR3LG1, NCS1, NECTIN4, NEFL, NEO1, NFASC, NOS1, NPC2, NPDC1, NPPB, NRP1, OGN, OSCAR, OSMR, PALM, PAM, PCDH1, PCDH17, PCDH7, PCDH9, PDCD1, PDCD1LG2, PDGFRB, PENK, PGA4, PGF, PGLYRP1, PHOSPHO1, PI16, PI3, PIGR, PIK3IP1, PILRA, PILRB, PLA2G2A, PLAUR, POF1B, PPP1R14D, PRELP, PRG2, PRG3, PRND, PRSS22, PRSS8, PRTN3, PSAPL1, PTGDS, PTH1R, PTPRC, PTPRF, PTPRS, PYDC1, QPCT, RBFOX3, RBP2, REG1A, REG1B, REG3A, REG4, RELT, RETN, RGMB, RNASE1, RNASE10, RNASE4, RNASE6, RNASET2, RNF149, RNF43, ROR1, RTN4R, S100G, SBSN, SCARA5, SCARB2, SCARF2, SCG2, SCGB1A1, SCGN, SCN4B, SCRG1, SDC1, SEMA3F, SEMA4C, SEMA7A, SERPINA9, SERPINF1, SFRP4, SFTPA2, SFTPD, SHISA5, SIGLEC1, SIGLEC10, SIGLEC5, SIGLEC6, SIGLEC7, SIGLEC8, SIGLEC9, SIRPA, SIRPB1, SLAMF1, SLAMF7, SLAMF8, SLC39A14, SLC39A5, SLITRK2, SLITRK6, SLURP1, SMOC1, SMOC2, SNCG, SORCS2, SOST, SPINK1, SPINK2, SPINK4, SPINK6, SPON2, STC1, STC2, SUSD4, SUSD5, TAFA5, TEK, TFF1, TFF2, TFF3, TGFBR2, TGFBR3, TGOLN2, THBD, THY1, TIE1, TIGIT, TIMD4, TIMP2, TIMP4, TINAGL1, TMPRSS11D, TNF, TNFRSF10A, TNFRSF10B, TNFRSF10C, TNFRSF11A, TNFRSF11B, TNFRSF12A, TNFRSF13B, TNFRSF17, TNFRSF19, TNFRSF1A, TNFRSF1B, TNFRSF21, TNFRSF4, TNFRSF6B, TNFRSF8, TNFRSF9, TNFSF13B, TNFSF8, TPSAB1, TREM2, TYRO3, ULBP2, UMOD, VASN, VCAM1, VCAN, VIT, VNN2, VSIG2, VSIG4, VWC2, WFDC12, WFDC2, WNT9A, XCL1, YAP1
Column: 41562_2024_2078_MOESM4_ESM.xlsx-Supplementary_Table_5-Supplementary_Table_5_Proteins_in_Module_4_and_correlation_to_the_module_eigengene

Genes (186): ACE2, ACP5, ACY1, ACY3, ADGRD1, ADGRG1, ADGRV1, ADH1B, ADH4, AFM, AGR2, AGXT, AKR1B10, AKR7L, ALDH2, ANK2, ANXA5, APOF, ASAH2, ASS1, BST2, C19orf12, CA5A, CBS, CCAR2, CCL24, CDHR2, CEP164, CEP350, CES1, CES2, CLC, CLUL1, CNDP1, CNTN3, CPA2, CPM, CTSD, CYTH3, DCN, DCUN1D2, DCXR, DHODH, DOC2B, DPEP2, DTX2, ECHDC3, ECM1, EGFLAM, ENPP7, ERBB2, F2, FAM20A, FBP1, FCRLB, FGF23, FST, FTCD, FUOM, GAS2, GCHFR, GGT1, GH1, GHR, GIMAP7, GNPDA1, GPD1, GPRC5C, GRP, GSTA1, GSTA3, HAO1, HEG1, HGFAC, HIF1A, HRAS, HRG, HSD17B14, ICAM5, IDS, IFNL2, IGSF9, IL11, IL18R1, IL1R2, IL4, IL5RA, IL6R, IL9, INHBC, INPP5J, INSL5, ITGAL, ITM2A, KEL, KLK10, KRT18, LBP, LGALS3, LMNB1, LPA, LRIG1, LRP1, LRRC38, LSM8, LTA4H, MAMDC4, MAN2B2, MAPK13, MATN2, MEGF9, MME, MORF4L1, MTUS1, MUC13, NAGPA, NCLN, NRTN, NT5E, NTF3, OFD1, OMP, OXT, PALM2AKAP2, PCBD1, PCDHB15, PCSK7, PDZK1, PLAT, PLIN1, PLXNB2, PON3, PPY, PRAP1, PRC1, PRCP, PRSS53, PRUNE2, PTK7, PTP4A3, PTPRK, PTS, PVR, PYY, RANGAP1, RBP1, RBP5, REG3G, REN, RIDA, S100P, SCLY, SEPTIN3, SERPINA7, SERPINB5, SLC44A4, SLK, SPOCK1, SPRING1, STX1B, SULT2A1, TCL1B, TCN2, TCOF1, TDO2, TGFBI, THBS2, TLR2, TMEM132A, TMEM25, TMPRSS15, TNC, TNFSF10, TNPO1, TPPP3, TPRKB, TREH, TSPAN1, TTR, TXNDC15, UPB1, USP28, VMO1, VNN1, VSNL1, ZCCHC8
Column: 41562_2024_2078_MOESM4_ESM.xlsx-Supplementary_Table_6-Supplementary_Table_6_Proteins_in_Module_8_and_correlation_to_the_module_eigengene

Genes (133): AGR3, AGRP, AGT, AHSG, AIDA, AKR1C4, ALMS1, AMN, AMOT, ANG, AOC1, APOE, ATF4, ATRN, BCL2L15, BTD, BTLA, C1GALT1C1, C1QTNF1, C1R, C4BPB, CAPG, CCL20, CCL21, CD101, CD7, CDA, CDHR1, CDHR5, CEACAM1, CEACAM3, CEACAM8, CELSR2, CEMIP2, CES3, CHEK2, CLSTN1, CTBS, DDX4, DENND2B, DKK4, DLL4, ECE1, EIF5A, ELAVL4, ENTPD6, ERCC1, F7, FCAR, FCRL5, FGF12, FGF19, FRZB, GALNT2, GASK1A, GCG, GCNT1, GGH, GLT8D2, GNLY, HYAL1, IDO1, IFNGR2, IGFBP3, IL13RA1, IL16, IL1A, IL22RA1, KIR3DL1, KLF4, KRT14, LCP1, LGALS3BP, LILRA5, LPCAT2, LPL, LSP1, LTBP3, LY75, LY96, LYAR, MASP1, MED21, MPO, MRPS16, MUC16, MYL11, NADK, NDST1, NGF, NHERF2, NPY, OLFM4, ORM1, PADI2, PBXIP1, PINLYP, PLA2G7, PSMA1, PXN, QSOX1, RAB44, RBP7, RNASE3, S100A11, S100A12, SART1, SCARB1, SCIN, SELE, SERPINA1, SERPINA3, SERPINB8, SGSH, SHPK, SKIC2, SLIT2, SPTBN2, SSC4D, STAB2, TCN1, TCTN3, TFAP2A, TK1, TNFRSF13C, TSLP, TSPAN15, VAT1, VEGFB, WDR46, WIF1, YY1, ZHX2
Column: 41562_2024_2078_MOESM4_ESM.xlsx-Supplementary_Table_7-Supplementary_Table_7_Proteins_in_Module_12_and_correlation_to_the_module_eigengene

Genes (243): AARSD1, ACTN4, AHSP, AIF1L, AK1, ALDH1A1, AMIGO2, AMPD3, ANXA1, APCS, APOL1, ARG1, ARNT, ARTN, ATG4A, ATP5F1D, ATP6AP2, BATF, BCHE, BLOC1S2, BLVRB, BMP4, BPIFB2, BRD2, C1RL, C1S, C2, C3, C5, C8B, C9orf40, CA1, CA2, CA3, CACNB1, CALB2, CARHSP1, CASP1, CAT, CCDC28A, CCL11, CCL14, CCL16, CCL18, CCL19, CCL2, CCL23, CCL27, CCL3, CD6, CD99, CDK1, CEBPB, CENPF, CEP112, CFB, CFH, CFHR2, CFHR4, CFI, CFP, CHCHD6, CHP1, CINP, CLEC2L, CLEC4G, CLGN, CLNS1A, CLSTN3, CLU, COL24A1, COL9A2, COPE, COQ7, CPB2, CREG1, CXCL13, DDA1, DDI2, DDT, DGCR6, DNAJA4, DNAJB2, DNPEP, DNPH1, EFHD1, EGFL7, EIF4EBP1, ENO3, ENTPD5, ERBB3, EZR, F10, F11, F12, F13B, F9, FCN1, FEN1, FETUB, FLT4, FMNL1, FNDC1, FSTL1, FURIN, GART, GBA1, GBP1, GIMAP8, GLRX, GLYR1, GOLM2, GOT1, GZMA, GZMH, HAGH, HBQ1, HBZ, HEBP1, HGF, HIP1, HIP1R, HJV, HMBS, HMGCS1, HRC, HS3ST3B1, HS6ST1, IDUA, IGF1R, IGF2BP3, IGF2R, ITIH4, KDR, KIAA2013, KLKB1, LCAT, LDLR, LHPP, LIF, LXN, LYZL2, MFAP4, MFGE8, MMP7, MMP8, MMP9, MNAT1, MORC3, MORN4, MRPL52, MST1, MYL4, MZB1, NEDD9, NFATC3, NFYA, NHLRC3, NINJ1, NME3, NMNAT1, NOMO1, NOS3, NPL, NT5C1A, NUBP1, OCLN, OLR1, OSBPL2, OSM, PAMR1, PCSK9, PDXDC1, PEPD, PFDN4, PGLYRP2, PKLR, PLA2G15, PMS1, PPT1, PRDX2, PREB, PROC, PROS1, PSMD9, PSME2, PSMG3, PSMG4, PTH, PTPRB, RAC3, RARRES1, RASA1, RBKS, RELB, RET, REXO2, RPL14, RSPO3, S100A13, SAA4, SAFB2, SATB1, SCP2, SELPLG, SERPINA4, SERPINA5, SERPINF2, SERPING1, SETMAR, SFRP1, SIT1, SLC16A1, SLC4A1, SMAD5, SNU13, SOD1, SORBS1, SSB, SSBP1, SSC5D, SUMF1, SYNGAP1, TBC1D17, TDP1, TF, TFPI, TFPI2, TGFA, TGM2, THOP1, TNFSF13, TRAF3, TUBB3, UBAC1, UXS1, VIM, VSTM1, VWA1, VWA5A, YOD1, ZBP1, ZBTB17
Column: 41562_2024_2078_MOESM4_ESM.xlsx-Supplementary_Table_8-Supplementary_Table_8_Proteins_in_Module_3_and_correlation_to_the_module_eigengene

Genes (180): A1BG, ACTA2, ACVRL1, ADM, ALCAM, AMBP, AMIGO2, ANGPTL4, ANGPTL7, APCS, APOA4, AREG, ASGR1, ATOX1, ATRN, BSG, C7, CCDC80, CCL21, CCN1, CD302, CD4, CD80, CD99L2, CEACAM5, CES2, CFH, CFI, CHCHD10, CHI3L1, CILP, CKAP4, CLEC14A, CLMP, COL18A1, CPM, CPQ, CREG1, CRIP2, CSF1, CTBS, CTHRC1, CTSD, CTSZ, CX3CL1, CXADR, CXCL14, CXCL16, DDAH1, DLL1, DPP10, EDN1, EFNA1, EFNA4, ERBB2, F9, FABP1, FABP3, FABP4, FAM3C, FCGR2B, FCN1, FGF23, FGF3, FGFR4, FLRT2, FLT1, FLT3LG, FSTL1, FSTL3, GAS6, GDF15, GDNF, GFRA1, GGH, GIPC2, GM2A, GOLM2, GPR37, GUSB, HAVCR2, HEG1, HGF, HNMT, HSPB6, ICAM1, IDUA, IGF2R, IGFBP4, IGFBPL1, IL15, IL18R1, IL1R1, IL6, IL6ST, INHBB, ISM1, ITGA11, ITGA5, LAYN, LGALS1, LGALS4, LMNB2, LMOD1, LRRC25, LTBP2, MATN2, ME3, MERTK, MMP3, MMP9, MRC1, MZB1, NBL1, NCS1, NECTIN2, NELL1, NPC2, NPDC1, NT5C1A, OCLN, OGN, OSCAR, OSMR, PALM2AKAP2, PCSK9, PIGR, PLA2G15, PLAUR, PLG, PRSS8, PRTG, PSAP, PTPRN2, PVR, RBFOX3, RBP2, RBP5, REG4, RNASE4, RNASE6, RSPO3, SEMA3F, SEPTIN8, SERPINA11, SERPIND1, SERPING1, SFRP1, SMPD1, SNCG, SPINK1, SPINK4, SPINT1, SPON1, STC1, SULT2A1, SUMF2, TAFA5, TF, TFF3, TFPI2, TGFA, THBS4, THY1, TIMP4, TNFRSF10A, TNFRSF10B, TNFRSF11A, TNFRSF11B, TNFRSF12A, TNFRSF1A, TNFSF11, TNFSF13, TNFSF13B, TPP1, ULBP2, VEGFA, VEGFD, VWA1, YAP1
Column: 41562_2024_2078_MOESM4_ESM.xlsx-Supplementary_Table_10-Supplementary_Table_10_MR_analyses_of_proteins_and_protein_modules_on_social_isolation_and_loneliness; 41562_2024_2078_MOESM4_ESM.xlsx-Supplementary_Table_11-Unnamed_1

Genes (5): ADM, ASGR1, FABP4, GFRA1, TNFRSF10A
Column: 41562_2024_2078_MOESM4_ESM.xlsx-Supplementary_Table_12-Unnamed_1; 41562_2024_2078_MOESM4_ESM.xlsx-Supplementary_Table_13-Unnamed_2; 41562_2024_2078_MOESM4_ESM.xlsx-Supplementary_Table_14-Supplementary_Table_14_Association_between_the_MR-identified_proteins_and_brain_volume; 41562_2024_2078_MOESM4_ESM.xlsx-Supplementary_Table_16-Supplementary_Table_16_Results_of_Cox-based_mediation_analysis; 41562_2024_2078_MOESM4_ESM.xlsx-Supplementary_Table_17-Supplementary_Table_17_Results_of_counterfactual-based_mediation_analysis

Paper: PMC11936835
